Gene lists read by software from the paper's tables and supplementary files (Rummagene). Names were converted to human gene symbols, whatever the organism studied; row order is not kept.

Genes (2212): AACS, AAMP, AARS1, ABCA2, ABCA7, ABCB8, ABCC1, ABCD4, ABCE1, ABHD14A-ACY1, ABHD14B, ABHD16A, ABHD4, ABHD8, ABL1, ABR, ABTB2, ACAA1, ACD, ACO2, ACOT7, ACOT8, ACTN4, ACTR1B, ACY1, ADAMTS2, ADAMTS7, ADAMTSL1, ADAMTSL4, ADAT1, ADCYAP1R1, ADGRB2, ADGRG1, ADGRL2, ADISSP, ADM, ADRM1, AEBP1, AFAP1L2, AGAP2, AGAP3, AGPAT1, AGPAT2, AGRN, AHCY, AHDC1, AIP, AKAP17A, AKAP8L, AKNA, AKR1A1, AKR7A2, AKT1, AKT2, ALDOA, ALDOC, ALG12, ALKBH3, ALKBH5, ALKBH7, AMER2, AMPD2, AMT, ANAPC11, ANGEL1, ANK2, ANKRD11, ANKRD12, ANKRD9, ANKZF1, ANXA6, AOC2, AOC3, AP1B1, AP1G2, AP1M1, AP2A1, AP3B1, AP3D1, APBA2, APBA3, APBB1, APC, APEH, APH1A, API5, APLP1, APOE, APRT, AQR, ARAP1, ARF1, ARF5, ARFGAP1, ARHGAP12, ARHGAP33, ARHGAP4, ARHGAP45, ARHGAP5, ARHGEF1, ARHGEF17, ARHGEF18, ARHGEF2, ARHGEF40, ARID1B, ARID3A, ARL13B, ARL2, ARL4A, ARL6IP4, ARL8A, ARPIN-AP3S2, ARRB1, ARRDC4, ARSA, ARSG, ARVCF, AS3MT, ASAP3, ASB1, ASH1L, ASMTL, ASNSD1, ASPSCR1, ASXL1, ATAD3B, ATF6B, ATF7, ATG16L2, ATG4B, ATG4D, ATMIN, ATN1, ATOH1, ATOSB, ATP13A1, ATP13A2, ATP1B2, ATP5F1D, ATP5MC2, ATP6AP1, ATP6V0A1, ATP6V0B, ATP6V0C, ATP6V0E2, ATP6V1C1, ATP6V1F, ATXN2, ATXN2L, ATXN7L2, AURKB, AXIN1, B3GAT1, B4GALNT4, B4GALT2, B4GALT3, B4GAT1, BAALC, BAG5, BAG6, BAHD1, BAIAP3, BAK1, BANF1, BANP, BAX, BAZ1A, BAZ2A, BAZ2B, BBC3, BBLN, BCAM, BCAP31, BCAR1, BCAS2, BCCIP, BCKDHA, BCKDK, BCL2L2-PABPN1, BCL9L, BCLAF1, BCLAF1P2, BCORL1, BCR, BDP1, BHLHE40, BIN1, BLACAT1, BLCAP, BLVRB, BMF, BNIP2, BOLA1, BOP1, BRAT1, BRCA2, BRCC3, BRD10, BRD4, BRIP1, BRIX1, BRSK1, BSG, BTBD17, BTBD2, BTRC, BZW1, C11orf68, C12orf57, C14orf93, C1QTNF4, C1QTNF6, C1orf122, C21orf58, CA2, CABIN1, CACFD1, CACNA1H, CACNB3, CACNG7, CAD, CADM4, CALCOCO1, CALM1, CALM3, CAMSAP2, CAPN10, CAPN15, CAPN5, CAPNS1, CAPS, CAPZA1, CAPZB, CARD19, CARHSP1, CARM1, CARMIL3, CASP3, CASP6, CASP8AP2, CASTOR1, CASTOR2, CASZ1, CBX8, CC2D1A, CCAR2, CCDC120, CCDC122, CCDC124, CCDC134, CCDC154, CCDC22, CCDC28B, CCDC59, CCDC66, CCDC8, CCDC85C, CCNC, CCND1, CCND2, CCNE1, CCNE2, CCNI, CCNJ, CCS, CCZ1, CCZ1B, CD24, CD276, CD320, CD81, CD99, CD99L2, CDC20, CDC25B, CDC27, CDC34, CDC37, CDC42EP1, CDC42EP4, CDC6, CDCA8, CDH20, CDH24, CDH4, CDIP1, CDIPT, CDK10, CDK16, CDK18, CDKN1A, CDKN1B, CDKN2D, CDT1, CEBPA, CEBPD, CEBPZ, CELSR1, CELSR2, CEMIP2, CENPK, CENPU, CEP131, CEP15, CEP170B, CEP350, CEP95, CERCAM, CERK, CERS1, CERS4, CHAC1, CHAF1B, CHAMP1, CHCHD10, CHCHD5, CHCHD6, CHID1, CHLSN, CHPF, CHST3, CHTF18, CHUK, CHURC1, CIAO2B, CIAO3, CILP2, CITED2, CIZ1, CKB, CKS2, CLASRP, CLCN7, CLDN15, CLEC11A, CLIP2, CLIP3, CLK1, CLK3, CLP1, CLPP, CLSPN, CLSTN1, CLSTN3, CLUH, CMIP, CMTM7, CNNM3, CNOT10, CNOT12, CNOT3, CNPY3, CNTFR, CNTNAP1, CNTNAP2, CNTROB, COA7, COASY, COG4, COL13A1, COL18A1, COL4A1, COL4A2, COL4A6, COL6A1, COL6A2, COL7A1, COL9A2, COL9A3, COLGALT1, COMMD2, COMT, COPE, COQ8A, CORO1B, COTL1, COX8A, CPLANE2, CPNE1, CPNE2, CPSF1, CPXM1, CRB2, CREB3L4, CREBRF, CRELD1, CRIP1, CRMP1, CROCC, CRTC2, CRY2, CRYM, CSK, CSNK1D, CSNK1E, CSNK1G2, CSNK2B, CSPG4, CSPG5, CST3, CTBP1, CTIF, CTNNBIP1, CTNND2, CTR9, CTSB, CTSD, CTU1, CUEDC1, CUEDC2, CUL7, CUL9, CUTA, CUX1, CXXC1, CXXC5, CYB5R3, CYB5R4, CYBA, CYBRD1, CYC1, CYCS, CYFIP1, CYP27A1, CYTH2, DAB2IP, DACT1, DACT3, DAGLB, DALRD3, DAPK1, DAPK3, DAZAP1, DBP, DCAF15, DCAF7, DCAKD, DCTN1, DCTN2, DCXR, DDAH2, DDB2, DDIT4, DDOST, DDR1, DDRGK1, DDX1, DDX18, DDX21, DDX39B, DDX49, DDX52, DDX54, DEAF1, DEDD2, DEGS1, DENND2B, DENND4B, DENND5A, DERL2, DGAT1, DGCR2, DGCR6L, DGCR8, DGKZ, DHCR7, DHFR, DHPS, DHX29, DHX32, DHX36, DIP2A, DIPK1B, DIS3, DIS3L2, DLG4, DLG5, DLGAP4, DLL3, DMAC2, DMPK, DMTN, DMWD, DNAH1, DNAJA3, DNAJB2, DNAJC2, DNAJC24, DNAJC4, DNAJC5, DNAJC9, DNAL4, DNASE1, DNER, DNHD1, DNM1, DNM2, DNMT3A, DNTTIP2, DOCK6, DOK4, DOK5, DOT1L, DPF1, DPF2, DPH1, DPH3, DPP7, DPP8, DPYSL4, DRAP1, DSEL, DTWD1, DTX2, DTX4, DUSP15, DUSP22, DUSP6, DUSP7, DVL1, DVL2, DYNC2I2, E2F6, EBAG9, ECE1, ECH1, ECI1, ECM1, ECSIT, EDF1, EEF1A2, EEF1D, EEF1G, EEF2, EFNA2, EFNA5, EFNB1, EFS, EGFL7, EHMT2, EIF2AK3, EIF3C, EIF3F, EIF3G, EIF3J, EIF4EBP1, EIF4EBP3, EIF5, ELAC1, ELAVL2, ELAVL3, ELFN1, ELFN2, ELOB, ELOF1, EMB, EMC10, EMC2, EMD, EMID1, EML2, EN1, ENC1, ENGASE, ENTPD6, ENTREP3, EPC2, EPHA2, EPHB3, EPHX2, EPN1, EPS15L1, ERBB2, ERBIN, ERCC2, ERF, ERGIC3, ERI3, ERVK3-1, ESCO1, ESF1, ESPN, ETF1, ETFB, ETV4, EVA1B, EVL, EXD2, EXD3, EXO5, EXOC1, EXT2, EXTL3, EYA1, EZH1, FAAP100, FAAP20, FABP7, FADS2, FAF2, FAM110A, FAM111B, FAM114A2, FAM120A, FAM131A, FAM13B, FAM156A, FAM171A2, FAM181A, FAM193B, FAM219B, FAM222A, FAM228B, FAM234A, FAM3A, FAM43A, FAM53B, FANCG, FARSA, FASN, FASTKD3, FASTKD4, FAT4, FAU, FAXDC2, FBF1, FBLN1, FBLN2, FBN3, FBRS, FBXL15, FBXL7, FBXO31, FBXO5, FBXW4, FBXW5, FCSK, FDXR, FERMT2, FERRY3, FEZ2, FGD1, FGD6, FGF17, FGF8, FGFR1, FHIP2B, FHOD1, FIBCD1, FICD, FIGNL1, FIS1, FKBP10, FKBP4, FKBP8, FKBP9, FLI1, FLII, FLNA, FLOT1, FLOT2, FLT4, FLYWCH1, FNIP1, FOXK1, FOXK2, FOXN4, FOXP4, FRS2, FRS3, FSCN1, FTL, FXYD6, FZD9, FZR1, G6PC3, G6PD, GAA, GADD45A, GADD45GIP1, GAK, GAL3ST1, GALK1, GALNT16, GALNT2, GALT, GAMT, GAPDH, GAS6, GATAD2A, GCHFR, GCK, GCN1, GDAP1L1, GDF1, GDF15, GDI1, GDPD3, GET4, GGA1, GGPS1, GGT7, GHDC, GINS3, GIPC1, GIT1, GJA1, GJA4, GLI4, GLIS2, GLUL, GLYCTK, GMNN, GMPPA, GNA11, GNAI2, GNB2, GOSR1, GPAA1, GPAM, GPC2, GPI, GPR108, GPR137, GPR153, GPR173, GPS1, GPSM1, GPX1, GPX4, GRAMD1A, GRAMD4, GRHPR, GRINA, GRK2, GRM3, GRN, GSDMB, GSK3A, GSN, GSTP1, GTF2F1, GTF2H2C, GTF2H3, GTF2H4, GTF2IRD1, GTF3C1, GTF3C4, GTF3C5, GTPBP1, GTPBP6, GTSE1, GUK1, GYS1, H1-10, H2AC25, H2AX, HACD3, HACL2, HAGHL, HAT1, HAUS2, HBP1, HDAC10, HDAC11, HDAC5, HDAC6, HDAC7, HDGFL2, HDHD5, HDLBP, HECA, HECTD3, HEPH, HES1, HES4, HES5, HES6, HEXD, HGH1, HGS, HIC2, HIF3A, HJURP, HK1, HLA-A, HMG20B, HMGA1, HNRNPL, HNRNPUL1, HPCAL1, HPF1, HRAS, HRH3, HS1BP3, HS3ST3B1, HSD17B14, HSF1, HSPE1-MOB4, HSPG2, HTRA2, HUWE1, HYAL2, HYOU1, ICE1, ID2, ID3, IER2, IER5, IER5L, IFFO1, IFT140, IFT172, IFT88, IGDCC4, IGF1R, IGFBP2, IGFBP4, IGHMBP2, IGSF8, IGSF9, IL11RA, ILDR2, ILK, ILRUN, IMP4, IMPDH1, IMPDH2, INAFM2, INCENP, INF2, INKA2, INO80E, INPP5D, INPP5E, INPPL1, INTS1, INTS11, INTS3, IP6K2, IPO13, IPO4, IQGAP3, IQSEC1, IQSEC2, IRF2BP1, IRF2BP2, IRF2BPL, IRX1, ISLR, ISLR2, ISOC2, ISYNA1, ITGA3, ITGB5, ITM2C, ITPKB, ITPRIP, JADE1, JAG2, JMJD1C, JMJD7-PLA2G4B, JPH4, JUND, JUP, KAT2A, KAT8, KATNB1, KATNBL1, KCND1, KCNK5, KCNQ2, KCTD20, KDELR1, KDM4B, KDM5C, KHDRBS3, KHSRP, KIAA0232, KIAA0319L, KIAA1143, KIAA2013, KIF17, KIF19, KIF1A, KIF20A, KIF21B, KIF22, KIF3A, KIF3C, KIFC1, KLC4, KLHDC3, KLHDC4, KLHDC8B, KLHL14, KLHL25, KLHL36, KMT2B, KMT5C, KNOP1, KSR1, KXD1, LAGE3, LAMA1, LAMA5, LAMB2, LAMTOR4, LANCL2, LARS2, LAS1L, LCAT, LCMT2, LDB1, LDLR, LENG8, LGALS3BP, LIF, LIG3, LIMK1, LINGO1, LIPA, LIPG, LLGL1, LMAN2, LMAN2L, LMBR1L, LMF1, LMF2, LMNA, LMNB2, LMTK1, LNX2, LONP1, LOXL1, LPCAT4, LRCH4, LRFN4, LRP1, LRP3, LRP5, LRPAP1, LRRC3, LRRC41, LRRC4B, LRRN1, LRRN2, LRSAM1, LSG1, LSM4, LSM7, LSS, LTBP3, LTBP4, LTV1, LUC7L, LYRM2, LZTR1, LZTS3, MACROD1, MAD1L1, MAD2L2, MADD, MAF1, MAGEL2, MAGOH, MAK16, MAMDC4, MAML1, MAN1A1, MAN1B1, MAN2A2, MAN2B1, MAN2C1, MAP1B, MAP1LC3A, MAP1S, MAP2K2, MAP2K7, MAP3K10, MAP3K6, MAP7, MAP7D1, MAPK11, MAPK12, MAPK8IP3, MAPKAPK3, MARK4, MASP2, MAST2, MAST4, MAT2A, MAU2, MAZ, MBD6, MC1R, MCM2, MCRIP1, MDFI, MDH2, MDK, MDM2, MED1, MED12, MED15, MED16, MED17, MED24, MED4, MED6, MEF2A, MEF2D, MEGF6, MEGF8, MELTF, MEN1, METRN, METTL14, METTL16, METTL26, MFAP3, MFAP4, MFGE8, MFNG, MFSD8, MGA, MGAT4B, MGMT, MGRN1, MIB2, MICA, MICAL1, MICALL2, MICOS13, MID1IP1, MIF, MIGA2, MIIP, MINK1, MIS12, MKRN3, MLC1, MLF2, MLLT1, MLLT10, MLLT6, MLST8, MLXIP, MMP15, MMP2, MMS19, MN1, MOGS, MON1A, MORC2, MOV10, MPG, MPHOSPH10, MPI, MPRIP, MPST, MPV17L, MRC2, MRM2, MRPL10, MRPL13, MRPL28, MRPL4, MRPL47, MRPL55, MRPS10, MRPS16, MRPS18C, MRPS2, MRPS26, MRPS31, MRPS5, MSANTD3, MSANTD4, MSH5, MSI1, MSN, MST1, MT-ATP6, MT-ATP8, MT-CO2, MT-CO3, MT-CYB, MT-ND1, MT-ND2, MT-ND3, MT-ND4L, MTA1, MTARC1, MTERF1, MTFP1, MTHFSD, MTMR10, MTNAP1, MTRF1L, MTSS1, MTSS2, MVB12A, MVD, MVP, MXD3, MXD4, MXRA8, MYBBP1A, MYCL, MYG1, MYH3, MYH7B, MYL12A, MYL6B, MYO15B, MYO18A, MYO9B, MZT2A, MZT2B, N4BP2, NAA10, NAA15, NAA35, NADK, NADSYN1, NAE1, NAGLU, NALF2, NAT14, NCAPD2, NCKAP5L, NCKIPSD, NCLN, NCOA5, NCOR2, NDST2, NDUFA11, NDUFA13, NDUFA3, NDUFAF3, NDUFB11, NDUFB7, NDUFS2, NDUFS7, NDUFS8, NDUFV1, NECAB2, NECAB3, NEFL, NEFM, NELFA, NELFB, NETO2, NFATC4, NFE2L1, NFKBIB, NFKBIL1, NFYA, NFYC, NGFR, NHP2, NHSL3, NICOL1, NIFK, NIN, NINJ1, NIPA2, NISCH, NKAIN4, NLE1, NLGN3, NME1-NME2, NME6, NNAT, NOB1, NOC2L, NOC4L, NOL11, NOL4L, NOL8, NOP53, NOP58, NOSIP, NOTCH1, NOTCH2, NOTCH2NLB, NOTCH3, NPDC1, NPIPA1, NPM3, NPRL3, NR2F6, NRARP, NRG1, NRIP1, NRP2, NRXN2, NSD3, NSMF, NSRP1, NT5C, NT5DC2, NTHL1, NTM, NTMT1, NUAK2, NUBP2, NUCB1, NUCB2, NUDCD3, NUDT16L1, NUDT3, NUMA1, NUMBL, NUP210, NUS1, NXN, NYAP1, NYNRIN, OAF, OAZ1, OBSL1, OCIAD1, ODF2L, OGDH, OGFR, OLIG3, OS9, OSBPL7, P3H1, P3H4, P4HB, P4HTM, PACS1, PACS2, PACSIN2, PAGR1, PAK1IP1, PAK4, PALB2, PALD1, PALM, PAN2, PANK4, PANX1, PAX5, PAX8, PAXIP1, PAXX, PBXIP1, PCBP1, PCBP2, PCBP4, PCDH1, PCDH17, PCDHB2, PCDHGA10, PCDHGC3, PCED1A, PCGF2, PCGF6, PCIF1, PCK2, PCNA, PCSK7, PDIA4, PDIA5, PDPN, PDZD4, PEF1, PELP1, PENK, PER1, PEX1, PEX3, PEX5, PEX6, PFKFB4, PFKL, PFKP, PFN1, PGAP2, PGAP6, PGLS, PHAX, PHB1, PHB2, PHF1, PHF2, PHF20L1, PHF21B, PHGDH, PHLDA3, PHLDB1, PHLDB3, PHPT1, PHRF1, PHYKPL, PI4KA, PI4KB, PIDD1, PIGG, PIGO, PIGQ, PIGS, PIGT, PIGV, PIGW, PIK3C2B, PILRB, PIM2, PIM3, PIN1, PINK1, PITPNM1, PKD1, PKM, PKN1, PKN2, PKN3, PLA2G15, PLA2G6, PLCD1, PLCG1, PLCH2, PLCL2, PLCXD1, PLD3, PLEC, PLEKHA5, PLEKHA6, PLEKHM2, PLK1, PLOD1, PLOD3, PLPPR2, PLTP, PLXNA1, PLXNA2, PLXNB2, PLXND1, PMF1-BGLAP, PML, PMM1, PMPCA, PNCK, PNMA2, PNO1, PNPLA6, PNPT1, PODXL2, POFUT2, POLD1, POLD2, POLDIP3, POLG, POLL, POLM, POLR1F, POLR2E, POLR2J, POLR2L, POLR3C, POLR3D, POLRMT, POMGNT2, POR, POU3F1, POU3F4, POU4F1, PPDPF, PPIB, PPM1F, PPM1M, PPOX, PPP1R10, PPP1R12C, PPP1R26, PPP1R37, PPP1R3F, PPP1R9B, PPP2R1A, PPP2R1B, PPP2R3A, PPP2R3B, PPP2R3C, PPP2R5D, PPP6R1, PPP6R2, PPP6R3, PQBP1, PRAF2, PRAG1, PRDM2, PRDM4, PRDX2, PRDX5, PREB, PREX1, PRKCSH, PRKD2, PRMT1, PRMT2, PRODH, PRP4K, PRPF31, PRPF38A, PRPF39, PRPF40B, PRR12, PRR36, PRRC2A, PRRC2B, PRRT2, PRSS23, PSAP, PSD, PSMB5, PSMD12, PSMD8, PSMG1, PSRC1, PTDSS2, PTGES2, PTGFRN, PTGR3, PTK7, PTMA, PTMS, PTOV1, PTP4A2, PTP4A3, PTPN12, PTPN23, PTPRE, PTPRF, PTPRS, PTPRU, PTRH2, PUS7, PXDN, PYCR1, PYGB, QARS1, QPRT, QSER1, QSOX1, QTRT2, R3HDM2, R3HDM4, RAB11B, RAB11FIP5, RAB1A, RAB1B, RAB24, RAB3A, RAB3IL1, RAB40C, RAB4B, RAB5C, RABAC1, RABL6, RAC3, RACGAP1, RACK1, RAD17, RAD23A, RAD51D, RAD52, RAI1, RALY, RANBP2, RANGAP1, RARA, RARS1, RASA4, RASA4B, RASD2, RBAK, RBBP6, RBBP8, RBCK1, RBL1, RBM10, RBM12, RBM14, RBM33, RBM38, RBM42, RBM5, RCC1L, RCCD1, RCOR2, RECQL5, REEP2, REEP4, RELCH, REPIN1, RESF1, RETREG3, REX1BD, REXO4, RFC4, RFNG, RFTN1, RFWD3, RFXANK, RGMA, RGS16, RGS2, RGS3, RHOC, RHOG, RHOT2, RHPN1, RIOK2, RIPK1, RIPOR1, RMI1, RNASEH1, RNASET2, RND3, RNF10, RNF167, RNF187, RNF26, RNF31, RNF44, RNFT1, RNH1, ROCK1, ROCK2, ROGDI, ROMO1, RPAP1, RPAP2, RPL13, RPL13A, RPL15, RPL18, RPL18A, RPL28, RPL3, RPL35, RPL36, RPL36A-HNRNPH2, RPL7L1, RPL8, RPLP0, RPLP1, RPLP2, RPN1, RPS10, RPS14, RPS15, RPS16, RPS19, RPS19BP1, RPS2, RPS21, RPS28, RPS3, RPS5, RPS6KA2, RPS6KA4, RPS6KB2, RPS9, RPSA, RPUSD3, RRP1, RRP12, RRP15, RRP36, RSAD1, RTL8C, RTN4R, RTN4RL2, RUFY2, RUMY4, RUSF1, RUVBL2, RXRA, S100A13, S1PR2, SACS, SAFB, SAFB2, SALL2, SAMD4B, SAMD8, SAP25, SAPCD2, SARDH, SART1, SAT1, SBDS, SBF1, SBK1, SCAF1, SCAMP2, SCAMP3, SCAND1, SCAP, SCARB1, SCARF2, SCFD1, SCG2, SCG3, SCMH1, SCRIB, SCRN2, SCYL3, SDC1, SDC3, SDF4, SDHA, SDK1, SDK2, SEC14L1, SEC14L6, SEC22B, SEC23A, SEC24C, SELENON, SELENOO, SEMA3F, SEMA4C, SEMA5B, SEMA6B, SEMA6C, SEMA6D, SEMA7A, SENP6, SEPTIN9, SERF2, SERINC2, SERPINB8, SERPINH1, SETD5, SETMAR, SETX, SEZ6L, SF3A1, SF3A2, SF3B5, SFI1, SFRP1, SFXN2, SGPP2, SGSM3, SGTA, SH2B1, SH2B3, SH2D5, SH3BGRL3, SH3BP5L, SH3GL1, SH3GLB2, SH3PXD2A, SHANK3, SHC2, SHD, SHISA5, SHMT2, SHROOM2, SIL1, SIN3B, SIPA1L2, SIPA1L3, SIRT2, SIX5, SKIC2, SLC12A4, SLC12A7, SLC16A3, SLC22A17, SLC25A1, SLC25A16, SLC25A23, SLC25A39, SLC25A6, SLC26A6, SLC27A1, SLC27A3, SLC27A5, SLC29A1, SLC29A4, SLC2A1, SLC2A4RG, SLC2A8, SLC33A2, SLC37A4, SLC38A1, SLC38A10, SLC38A2, SLC3A2, SLC52A2, SLC67A1, SLC6A8, SLC75A1, SLC7A5, SLFN5, SLX9, SMAD7, SMARCA4, SMARCAD1, SMARCB1, SMIM29, SMO, SMOC1, SMPD4, SMTN, SMURF1, SNAPC2, SND1, SNIP1, SNRK, SNRNP70, SNRPA, SNRPN, SNU13, SNX17, SNX18, SNX33, SORBS3, SORCS1, SORCS2, SOX12, SOX13, SOX2, SOX21, SOX3, SOX4, SOX9, SPACDR, SPATA13, SPATA20, SPATC1L, SPEG, SPINDOC, SPINT2, SPNS1, SPOCK2, SPPL2A, SPRY1, SPRY2, SPRY4, SPTBN2, SRC, SRCIN1, SREBF1, SREBF2, SRM, SRP19, SRRD, SRSF10, SRSF3, SRSF6, SRSF7, SRXN1, SSB, SSBP1, SSBP3, SSBP4, SSC4D, SSC5D, SSNA1, SSX2IP, ST6GAL1, ST6GALNAC4, ST6GALNAC5, ST6GALNAC6, ST8SIA3, STARD3, STARD9, STIM1, STK11, STK11IP, STK25, STK32C, STK36, STK40, STMN2, STON1, STRA6, STRN4, STUB1, STX18, STX1A, SUCO, SUFU, SUGP2, SULF2, SUN2, SUPT5H, SYAP1, SYMPK, SYNCRIP, SYNGAP1, SYT4, TAB1, TACC3, TADA3, TAF13, TAF2, TAF5L, TAF6, TANK, TARBP2, TARS2, TASOR2, TAX1BP3, TBC1D10A, TBC1D16, TBC1D17, TBC1D22A, TBC1D26, TBC1D3L, TBC1D9B, TBCB, TBCD, TBL3, TCEA2, TCEAL7, TCEAL9, TCF25, TCF3, TCF7L1, TCOF1, TDG, TEAD3, TECPR1, TECR, TESK1, TESMIN, TFAP2B, TFAP4, TFE3, TFEB, TFRC, TGS1, THAP12, THAP3, THAP4, THAP5, THAP8, THEM4, THOC3, THOP1, THRA, THSD7A, THUMPD1, THUMPD3, THY1, TIE1, TIGAR, TIMM13, TIMM17B, TIMM23, TINCR, TKFC, TKT, TLE2, TLE3, TLE5, TLK2, TMED1, TMED3, TMED9, TMEM101, TMEM120A, TMEM120B, TMEM129, TMEM132A, TMEM132B, TMEM132C, TMEM134, TMEM143, TMEM147, TMEM161A, TMEM181, TMEM184B, TMEM191B, TMEM201, TMEM205, TMEM231, TMEM237, TMEM25, TMEM258, TMEM259, TMEM42, TMEM59L, TMEM79, TMEM87A, TMEM8B, TMEM9, TMEM94, TMT1A, TNK2, TNPO2, TNR, TNRC18, TNXB, TOE1, TOLLIP, TONSL, TOX2, TP53I13, TPBG, TPCN1, TPH1, TPP2, TPRA1, TPST1, TRA2A, TRA2B, TRABD, TRAF4, TRAF7, TRAK2, TRANK1, TRAP1, TRAPPC13, TRAPPC5, TRAPPC6A, TRDMT1, TRIM24, TRIM28, TRIM3, TRIM41, TRIM73, TRIM8, TRIP10, TRIR, TRMT1, TRMT10C, TRMT2A, TRMT5, TRMT6, TRMU, TRO, TROAP, TRPM4, TRPM7, TSC2, TSC22D4, TSEN54, TSHZ1, TSLIG1, TSNAX, TSPAN11, TSPAN4, TSPAN7, TSR3, TTC28, TTF1, TTLL12, TTLL3, TTLL4, TTPAL, TTYH1, TTYH2, TTYH3, TUB, TUBA1B, TUBB2B, TUBGCP2, TUBGCP5, TUBGCP6, TUFM, TUG1, TWF2, TXNRD1, TYK2, TYRO3, TYSND1, U2SURP, UBA1, UBA2, UBAC2, UBALD2, UBE2C, UBE2O, UBE2S, UBE2V2, UBE2Z, UBL7, UBLCP1, UBN2, UBQLN4, UBXN1, UBXN6, UCHL5, UCP2, ULBP3, UNC119, UNC45A, UNC50, UNC5B, UNK, UNKL, UPF1, UQCRC1, URB1, URM1, USF2, USP1, USP10, USP11, USP16, USP19, USP20, USP36, USP37, USP47, USP5, USP8, USPL1, UTP15, UTP3, UTP4, VANGL2, VAPB, VARS1, VARS2, VASH1, VASN, VAT1, VAV2, VCAN, VCL, VEGFA, VEZT, VGLL4, VIM, VKORC1L1, VPS26A, VPS28, VPS33A, VPS37D, VPS51, VRK2, WAPL, WBP1, WBP2, WDR13, WDR18, WDR24, WDR27, WDR43, WDR54, WDR6, WDR75, WDR83OS, WDR86, WDTC1, WFDC2, WFS1, WHRN, WIZ, WNK2, WNT7A, WNT7B, WRN, WRNIP1, WSCD1, XAB2, XRCC1, XRCC3, XYLT2, YDJC, YEATS2, YIF1B, YIPF2, YIPF3, YJEFN3, YJU2B, YME1L1, YTHDC2, ZBTB16, ZBTB17, ZBTB35, ZBTB38, ZBTB40, ZBTB8A, ZBTB9, ZC3H12C, ZC3H15, ZC3H18, ZC3H3, ZC3H7B, ZC3HAV1, ZDHHC8, ZER1, ZFP3, ZFP36L1, ZFPL1, ZFTRAF1, ZIC2, ZIK1, ZKSCAN5, ZMAT5, ZMPSTE24, ZMYM3, ZMYND19, ZNF10, ZNF107, ZNF112, ZNF114, ZNF12, ZNF134, ZNF146, ZNF155, ZNF195, ZNF197, ZNF200, ZNF205, ZNF219, ZNF221, ZNF23, ZNF253, ZNF26, ZNF260, ZNF268, ZNF28, ZNF282, ZNF292, ZNF3, ZNF300, ZNF316, ZNF334, ZNF33A, ZNF33B, ZNF35, ZNF354A, ZNF358, ZNF365, ZNF385A, ZNF398, ZNF423, ZNF426, ZNF428, ZNF43, ZNF430, ZNF432, ZNF440, ZNF441, ZNF45, ZNF467, ZNF480, ZNF486, ZNF491, ZNF496, ZNF500, ZNF501, ZNF502, ZNF507, ZNF510, ZNF516, ZNF518B, ZNF527, ZNF559, ZNF57, ZNF572, ZNF581, ZNF587B, ZNF594, ZNF595, ZNF596, ZNF598, ZNF600, ZNF608, ZNF609, ZNF611, ZNF614, ZNF616, ZNF621, ZNF626, ZNF641, ZNF654, ZNF655, ZNF660, ZNF667, ZNF669, ZNF672, ZNF682, ZNF687, ZNF692, ZNF708, ZNF74, ZNF75A, ZNF766, ZNF775, ZNF787, ZNF791, ZNF827, ZNF829, ZNF84, ZNF850, ZNF862, ZNF865, ZNF91, ZNF93, ZNFX1, ZNG1A, ZNHIT1, ZSCAN18, ZSCAN29, ZSWIM4, ZSWIM8, ZYX
Column: Table_3.XLSX-DEGsq001n2390-gene_ID
Caption: analyzed by IPA. Selected and representative annotations are shown (for full data set see **Supplementary Table S3**)  Click here for additional data file

Paper: PMC10706942 (part 1 of 2)
